Gene lists read by software from the paper's tables and supplementary files (Rummagene). Names were converted to human gene symbols, whatever the organism studied; row order is not kept.

Genes (338): INSYN2A HSPB8 PITPNM2 C1QTNF6 COL13A1 DYSF GART NOS1AP YEATS2 STAB1 TUBA3D TPD52L1 PLAT CTSD JAK2 C3 MYH11 TMPRSS4 ALB RET KIF12 AEN ZNF367 PGBD5 CALB2 USP31 GEM FARP1 SLC2A14 KCNK6 RAI14 TMED8 NCR3LG1 CELSR3 A4GALT FRK ZNF280C WDR3 HCK PLOD2 NR6A1 PLCXD3 PMAIP1 NRIP1 TLN2 FARSB C5AR2 AP5M1 ORC1 ANKRD18B UTP20 CYP24A1 SHC4 RRS1 RBBP8 GPAT4 ULK3 TEX14 SLC22A5 COLQ FAF1 CA2 UNG CALCR ADAT2 SGK1 GASK1B PGR SFXN2 CYP4F22 IMPG1 CDC25A NT5DC3 CA12 E2F2 TMEM229B MACF1 SPINK4 WDR62 GNL3 MYBBP1A SMYD5 RFC4 URB1 PUS7 NMRK1 PNPT1 DLC1 SMTNL2 NHSL1 OPHN1 FMNL2 SLC6A8 MYB EGR3 KLHL4 C22orf42 ARHGEF6 SLC38A12 TTLL4 PSIP1 UGT2B7 SLC39A8 GPR68 RHOBTB1 FKBP14 PKDCC SGK3 CXCL12 GAB2 RARA GATA4 MPC2 SLC7A5 ZDHHC14 GRIK3 MCF2L2 AFAP1L2 AREG FHL2 NTRK2 TFPI2 P2RX7 PTGES CAMTA1 PDCD11 ZNF703 PUM3 SIAH2 PPM1K CENPF PDXP POLR1B CPXM2 GCNT1 NOP56 SERPINA5 PPAN-P2RY11 NKAIN1 SCNN1B ASB13 UGGT2 PRP4K HELQ HEATR1 SLC1A1 JPH1 CARD11 KIF23 OLFM1 CCND1 SCNN1G WDR35 ENTREP1 RUNX2 CD44 DEPTOR PADI3 GRIK5 SDK2 RAB31 SEMA6A NBEAL2 MDN1 CUEDC1 RASGRP1 ADORA1 RBM24 BHLHE41 HEATR3 SLC47A1 MCM10 BRINP2 GCOM1 TIAM1 NAV2 DDX21 RAPGEFL1 NOC3L LARGE1 ADRA2A ADA IGF1R PRKCE EP400 RRP12 PRAG1 CD109 SYTL5 TSKU SMOX RERG NOLC1 INSYN1 MCTP1 SEC14L2 UBQLN4 HLA-DRB5 TGFA UNC119 KCNK5 CDH26 MICA IGFBP4 OGFOD1 NOP2 KCNH1 SAMD9L FRMD4B NABP1 CDC6 FAM111B ZNF462 ELOVL2 ADAMTS7 SLITRK4 SORL1 MANEAL RNF150 CDCA7 GREB1 TMEM120B ACOX2 IL20 CDCA7L SNAI1 HPDL PKIB DDIAS VXN MYBL1 SLC26A2 POLR1H BMPER LAMA3 PDZK1 UGT2B10 NOL6 THBS1 SLC7A1 MYT1L ST8SIA6 C6orf141 DHX34 POLR3G GAD2 POLR1A SLC2A1 TMPRSS3 HS3ST3B1 DTL UHRF1 HS3ST3A1 FSTL4 B3GALT5 MAOA ABCA5 FOSL2 AGR2 NPY1R IL17RB KSR1 IL6ST ADAMTS9 DGAT2 ITPK1 STC2 SLC17A1 SNX24 POLR1G PELP1 C3orf70 VPS13C ADCY9 SAMD15 TMEM164 ONECUT2 AMPD2 NOP16 IL12A ZNF23 UTP25 MERTK MPPED2 MREG CSPP1 DKC1 UGT2B15 HEY2 CTPS1 ARHGEF28 SEMA3B KDM4B PALLD ATP11A SYBU FAXDC2 PPRC1 LYPD6 WWC1 FMN1 EEIG1 STARD13 FOS SNAPC4 DDX10 USP35 SLC29A1 CELF2 DDX60 PUS1 RPP25 GEMIN5 PRSS23 THSD4 PGLYRP2 ARMCX2 BOP1 ECE1 MYC RGL1 MAP3K8 ARHGEF26 NEIL2 FLT1 FOXN1 ASCL1 NPY5R GTPBP3 ARHGEF5 CCNP CITED1 MICAL2 FANCA SRCAP PREX1 SVIL SMC1B
Column: pone.0017830.s012.xls-E2up_2_005-Unnamed_3
Caption: in Figure S4C. The lists of the genes are in Tables S2, S3, S4, **S5**  Genes upregulated in E2 treated JMJD2B depleted cells. (XLS)  Click here for additional data file

Genes (183): TSC22D3 SYNE1 DPP4 TTI2 NEK5 CORO2A PDK4 SEMA3D R3HDM1 IKBKE APOL4 SLC9A4 RPGRIP1 GPER1 NDP FCRL5 RDH16 ZFR TACC2 WNT2B STAT6 TAFA2 FMO4 NPAS3 SEMA4C CREBRF N4BP3 PGM5 ERBB4 PAX4 PLEKHA6 SKAP1 CCR1 DAPK1 PDE4D RGS3 ARHGAP25 RAB27B RGS14 SPDEF P2RY6 TNFRSF11B HEPHL1 LTBP4 CDK6 LRP2 EDARADD RARG MBD5 KAT2B VAT1L NEK11 LNX1 FBN2 PIK3R3 AMOT ELF3 ABCA8 WDFY4 MXD4 FAM107B TM4SF1 LIPH PAQR5 SPTLC3 NIBAN1 RNF144B TGFB3 CRACDL MAP2K6 TCP11L2 SSH1 BMF EFEMP1 GNAI1 ABCG1 GRHL3 CEMIP NEDD4L CNGB1 HCAR1 PLXNA1 CASP9 SLC12A5 DRD1 KIAA1217 SESN3 IKZF2 NIPAL2 TRERF1 RIMS1 LILRA1 CDH18 ERO1B TTC39B PNRC1 ST6GAL1 LIMA1 ARHGAP18 PODNL1 COL1A1 LDLRAD2 ABLIM3 COL4A5 COPZ2 MAP3K5 DCDC1 CLIP4 HTR1D RGL3 PTK2B SPAM1 IRF6 STON1 ARID3A PACSIN1 IL17RD KALRN KLHL24 BCAR3 RUNDC3B BTG2 SYMPK MKNK2 EPHA3 PDE8B RBBP8NL TP53INP1 CYB5R5 PMP22 TCF7L1 ABCA6 SYCP2 ST8SIA4 NLGN4X UNC5C NTN4 ABCC5 EPSTI1 SALL4 LPXN FRY BLNK PUS10 TTC31 ZNF704 ATP1A4 PIK3IP1 TMPRSS2 AKAP9 LMO3 SLCO4C1 RNF43 MME NDRG4 PCDH7 RASA3 RASSF5 PPFIBP2 APOBR FYCO1 LELP1 UBR2 EVPL SACK1A NEURL1 PLCE1 ELF5 TLN1 RILPL2 YPEL2 GRB7 GPRIN3 CIAO3 CDKL2 EFNA1 SLC12A6 CCNG2 VGF STON1-GTF2A1L DMRTA1 TTLL7 INPP5J
Column: pone.0017830.s011.xls-E2down_2_005-Unnamed_3
Caption: number of genes contained in the respective categories. The heat map is in Figure **S4**  Genes down regulated in E2 treated JMJD2B depleted cells. (XLS)  Click here for additional data file

Genes (643): ZDHHC22 TYK2 SYNPO2 ABCB6 COPZ2 HSH2D SOCS2 SEMA3B PLEKHH2 CRYL1 MPP2 PLS1 PCDH10 CD109 SLC39A11 HECTD3 TMEM143 ACSL5 PAQR5 TAGLN2 NAGLU SESN3 GLB1L2 CASP9 VAMP4 SLC5A2 SDHD DSG2 SLC30A6 RRBP1 ASB2 ALDOC IGSF9 FREM2 TMEM9B ACTG2 TAF9B SLC1A4 RAPGEF1 FLT1 PCSK6 SORD NUP43 BMAL2 ABLIM3 NREP SPATA6L PHKG2 PMP22 CD276 CTBS CYP24A1 CERK COL6A3 CNTRL METTL9 SMARCD3 ICA1L PITPNM2 FMO4 TIMM9 CNOT6L UCHL1 DNAL1 CUEDC1 EXOG GPR135 LIFR MCTP1 GSAP ESYT1 ARSA ABCG1 SHISA4 FIBP GNG12 KIAA1143 MAPK8IP2 NME4 ATP13A3 OXCT1 LPIN1 CLSTN2 ADSS1 FGD6 CAMK1D FAXDC2 ATP8A2 REPS2 TUBA3D CDCA7L VASH2 ADPGK PPP2R5A SEC14L2 KIF23 ANK1 C14orf132 TMTC2 PCDHA1 CHN1 USP31 ANXA8 KCNMA1 NBEAL2 ACBD4 TTC23 IKBKE NIPAL3 GRIK5 DGLUCY ADCY1 JPH1 HIP1 SERGEF ARNT2 FRMD4B GALNT14 TTC6 SPAG5 B3GALT5 SLC13A4 HDAC11 LYPLA1 GGT1 ANOS1 PLEKHB1 HMCN1 FRRS1 FZD7 PHTF1 MT1HL1 ELAPOR2 NFIA MYD88 HCK VCL COLQ PHLDB1 GPR37L1 SLC41A1 CLGN CERCAM PIEZO1 ASB13 SYNJ2BP PGM1 GDF11 PGAP6 SLC35B4 NETO2 LPCAT2 WASHC3 PPP1R3C CIRSR SORL1 TRADD SLC29A2 EPS15 FBXW8 POLD2 EFEMP1 PAK6 COQ8B TKFC GNAS ST6GALNAC4 FOS JHY CACHD1 POLD1 CDH18 CPNE2 KCNAB2 MT1F TPK1 PRELID2 ARL13B MAPDA RASA4 SLC1A1 GNG4 LAMB1 ITPR1 PXK TBC1D1 NPAS3 AK1 SULT1A2 SAAL1 CYP4V2 ZBTB46 ATP5MK ARHGAP19 MRC2 POLR1H PHEX TSPAN17 GLI3 UBXN2B TMX4 RPLP0 P4HTM SEC61A2 MAPKBP1 RNF8 MB HK1 TMEM97 FKBP10 ELAPOR1 FERMT2 EOGT CCDC74A RAB5C BMP7 DAGLA H2BC11 PDZK1 FADS3 ZDHHC23 FLII RAB36 C3 PCSK2 HOMEZ FTO RALGDS ENTREP1 ADAM22 MFSD6 B3GNT4 ABCB8 FYN TEX261 FABP5 CORO2A STX17 SYT12 UGGT2 SLIT2 RBL2 PPARD SOX9 KIF1A DYSF IFT122 NDUFB5 WASF2 PIR VWDE FGF12 DIO2 SH3D19 RILPL2 PTPRT SPANXA2 B4GALT6 RGL1 RYK TMPRSS3 ACD TBKBP1 MCOLN3 SLC7A8 SACS NT5E ASRGL1 FREM1 ATP13A2 MATK ADIPOR1 LYRM1 MYO18A PIGN TBC1D31 PSD4 RHOBTB1 SLC22A17 CWC15 PHKB SYCE2 GMNN NUDT22 PYGL PNPO MME TRPM4 KIF13B AADAT PIK3R2 FN1 FPGS CRISPLD1 ETV6 SELENON GPAA1 PRPS1 CYP4F11 ALDH6A1 TRAPPC1 MYO5A ALDH3B2 FXYD6 SERPINE1 TMPRSS4 MAGI3 NDRG2 UAP1 COL4A5 TRIP13 NUDCD2 PDE9A C2CD2 GAB2 H3C8 ARHGEF5 HGH1 MADD LDHA CCNP ADA MED12L P2RX7 POLR2C MMD LAMC1 PIGQ THSD4 BABAM2 CNOT7 TMA7 DNAJC12 INSYN1 VEPH1 SDK1 LTBP4 ELMO3 COBL ADCY5 PDZD11 PLEK2 PHF19 SLC25A39 SDK2 CYP4F22 CYP2C8 NEU3 ATPSCKMT ABCC4 DPYSL2 FADS1 GMPPA GORASP1 HUWE1 SPATA20 GALK1 SAMD9L ATG9A IGFBP4 SLC47A1 KCNQ2 SPMIP5 EHMT2 NTRK2 RDH10 TMTC4 POGLUT1 NAPRT GOLM1 H1-2 STS KDM4B CGN GANAB ZBTB8A ONECUT1 PDK1 FBXO17 GXYLT2 ADCK1 NCF4 HAUS5 MT1X PLXND1 CD46 TSPAN1 ARHGEF39 ST7L MT2A PGAP2 ACSL4 STARD5 PCDHB13 FBXO27 COL13A1 SLC25A35 KYAT1 SLC16A1 GLDN OSBPL10 HEBP1 PRP4K PHYKPL MBNL3 KIF12 CTSC MGP ENTREP3 KCTD13 KATNB1 PARP1 TTYH3 HCAR1 LRP1 CCNG1 TMEM94 SSR1 NIN PRRT3 GPX8 MAPKAPK2 SV2B MBOAT2 SCNN1B IFI27L2 IL20 MT1H MSH5 ABHD4 IFNAR2 CALML4 RAPGEFL1 PGLYRP2 HPF1 LMCD1 HAPLN1 MYH4 ASAP3 SNX7 HERC3 DNAJC22 AARD PTCH2 GDPD1 ASTL CRLF1 PLXNB1 BAG2 PCYOX1L MCF2L AFF2 PTPRA STC1 TSPAN33 KDELR3 NDRG4 LIMCH1 ASNS MT1A TYRO3 OCA2 SLC35D1 ABRACL ADGRL2 EYA3 SF3A3 SLC27A2 PCBP3 SCPEP1 CDIPT USP2 ASCL1 GNG13 GOLT1A ABLIM1 KRT6A SH3BGRL3 RIMKLA EXOC5 SEMA3F COP1 PTGFRN FLOT1 BACE1 LRP2 GABRP LETMD1 PXYLP1 SCMH1 SMPD2 ETNK2 OVOL2 NEMP2 ANKRD13B EIF5A2 CDCA7 FAH NSMF RAB39B MT1B RHAG GOLIM4 ABCC3 YBX2 STAB1 ERCC2 ASTN2 PAN2 ZP3 PRXL2C KIF20A SCYL2 TMT1B BMPER RBBP8NL CABP1 SLC36A1 ULBP1 RAP1A DIAPH2 SLC37A4 ATP2B1 AP1G2 MSRB2 P2RX4 SCAP NAGA MALL MPPED2 MTIF3 CYTH3 WNT2B TOM1L1 GPC4 MOCS1 MAX MORC4 PRR15 TRPC1 CDC25C GAA ESRP2 PRKCA FCF1 UIMC1 SLC22A4 GRAMD1A ACOX2 SLC29A1 GLTP ARSB MPI TTC7B UCK2 THRSP WIPF1 PKN1 PABIR2 RCBTB2 PGM2L1 CLIP4 PCDHB14 MICB NKAIN1 APBB2 PFKM SLC16A13 MYH11 NXPE3 SRD5A3 ZSWIM5 ARHGEF19 SLC5A12 FOXI1 TLCD4 SEMA4B B3GALNT2 AFAP1L2 KCNH1 P2RX5 ARRB2 RDH16 GNB2 SGTB EFR3B CFAP20DC CC2D2A COL1A1 HTRA1 PDE6B DCX PCDHB10 MAP2K6 SRGAP2 DCAKD FAM91A1 WDR35 GNAZ MYT1L CDK16 CPD PNKD MAOB TMEM243 MAN2B1 SRD5A1 ECHDC3 STARD4 SKP2 TMOD2 SELENOT CLEC3A KALRN GFRA1 FKTN RUSF1 DCBLD2 SPAG4 CD36 PCDHB16 CCT6B TMEM26 GALNT7 MCF2L2 IGFBP5 NIPAL2 RHOA VANGL1 ENPP1 SLCO1A2 FAHD2A B4GALNT1 PRPSAP2 TGFB1 SAT2 SLC2A3 VPS16 MYO1D GATC EIF2S2 GNB5 RRM2
Column: pone.0017830.s010.xls-2Bup_2_005-Unnamed_3
Caption: map is in Figure S4C. The lists of the genes are in Tables S2, **S3**  Genes upregulated in JMJD2B depleted cells. (XLS)  Click here for additional data file

Genes (277): EPHA3 SPTAN1 SGCE GNAI1 ANO4 CWC25 TTN PWWP3B LYST EYA4 SRPK2 KIF26B SLC2A4 LELP1 MAOA EDEM1 TRAF3IP2 SRCAP LACC1 IFIT2 ENTPD1 PRDM2 OASL WEE1 MXD1 CASD1 SLC25A21 PDXK PLXNA4 MNMIP1 FBXO8 LAMB3 ARHGAP25 PHYHD1 PTGER4 PARP9 TM4SF1 NOTCH1 ZNF518A DDX60L GOLGA4 CMYA5 TNKS2 NEK5 IRF6 PARP14 SNAI2 SSH2 RASA3 IFT81 CASP8 PHLDB2 PAPSS2 CCDC63 CEP89 PPP4R3A FBN2 MAP3K5 VGF YPEL5 ARRDC3 NRK KCNIP4 TTC14 SLC16A2 CORO1A NOS3 APOE WLS PREPL MC4R CERS3 SPTBN4 ZNF229 NELL1 PLEKHA6 RORA ATOSA SPATA18 OLFML3 RIGI CLDN1 SEMA6A R3HDM1 CXADR RYR2 FANK1 TAF1D PTPRO IFIH1 ARAP2 TEX14 EPAS1 DAPK1 BBS5 CEMIP ARID3A LIPH CNTNAP2 TLN1 CUL9 LTBP1 FYB2 KALRN BTG2 DPP4 TIMP3 PMEPA1 INHBB ARHGAP32 PLXDC1 DNAAF19 SIN3B EPB41L2 RUNX1T1 ZFR ADGRF4 SLC1A3 IFIT1 AKAP9 CACNB2 CDC42EP3 ASTN2 JADE3 PUS10 FOXO4 MPC2 STAT6 ZNF804A DOCK4 CCN5 CCNL2 HELZ2 MINDY2 IFIT3 TRPM5 NECTIN4 DZANK1 SLC16A9 CENPT MYH10 ABCA5 SCNN1G RIC1 ELF3 SLC5A8 FOSL2 IL17RD NWD1 B3GALNT1 ELF5 HSPA4L WIPI2 KIF9 NTN4 ST3GAL5 CROT P2RY6 IFI6 USP25 NR4A2 MED28 ATP6V0A4 TMPRSS2 RASL11B CFAP157 DCDC1 KLF7 FLRT3 PPP2R5B CDKL5 FRMD5 MGARP VIPR2 GEMIN5 MARF1 TNFRSF11B XAF1 FSTL4 CPEB3 DDX60 KIAA0040 MDN1 MFAP2 YME1L1 RASEF RTCA ASPH PLXNA1 CD74 MPRIP RAB2B MIER3 INSR MCM7 INHBA ERCC8 THOC5 CUBN IDI1 LMO3 SIRPB2 ATXN1 MERTK MED23 CST5 TRMT10A SESN1 DNAJC13 SAMD9 SIK1 NEK11 SPTLC3 PPP2R3C COL2A1 ZNF284 WASHC4 ZNF620 CDK6 SLC12A4 DNAH8 COL11A1 GIGYF1 FILIP1L HSPG2 GAB1 KLK15 ZNF625 ING4 LRATD1 BAZ2A SP100 L1CAM UBR2 PCP4 RPGRIP1 MAP3K15 TUFT1 CLIC3 SLC9A4 TTC31 VPS39 FCSK TDRD3 KCNN4 CPEB4 ENOX1 MFSD8 KLHL28 AP4S1 SLC6A14 PARP8 EML5 THUMPD2 RIMS1 NFAT5 GPR87 LYPD3 SMTN EPHA7 CSGALNACT1 CD82 KIFC2 CFAP57 ERBB4 OSCP1 SYNRG GDF15 OAS1 ACER2 ANK3 PIK3IP1 RARG GALE TGFB2 CLIP1 CCL5
Column: pone.0017830.s009.xls-2Bdown_2_005-Unnamed_3
Caption: The heat map is in Figure S4C. The lists of the genes are in **Tables S2**  Genes down regulated in JMJD2B depleted cells. (XLS)  Click here for additional data file

Paper: PMC3060874
